Gene lists read by software from the paper's tables and supplementary files (Rummagene). Names were converted to human gene symbols, whatever the organism studied; row order is not kept.

Genes (304): ABCA8, ABI3BP, ABL2, ACP5, ACSL1, ADAMTSL2, ADGRD1, ADH1B, AKAP12, ALDH1A1, ALDH1A3, ALDH2, ANGPTL1, ANKRD37, ANXA1, AOX1, APOD, APOL1, AR, ARHGEF26, ARID5B, ARL4D, ART4, ASPN, ATAD3B, ATP6V0A1, BAG2, BAIAP2, C16orf89, C1QTNF7, C1R, C1S, C2, C3, C7, CARMIL1, CBLB, CCDC170, CCDC80, CCN1, CCN2, CCNL1, CD302, CD58, CD9, CDC42EP2, CDKN1A, CFH, CFI, CHIC2, CHRDL2, CITED2, CKB, CLDN18, CLU, CNN1, COL21A1, COPS8, CRY2, CST3, CTSF, CTSH, CXCL12, CYB5A, CYP1B1, CYP27A1, DAAM1, DCUN1D3, DDAH1, DEPTOR, DHRS3, DKK3, DMBT1, DNAJB1, DPEP1, DPT, DSN1, DUSP1, ECRG4, EFEMP1, EGR2, EGR3, EHD4, ELN, EMP1, ENG, ERRFI1, EVC2, F2R, F3, FABP1, FAH, FAM180A, FBLN1, FBLN5, FGL2, FHL2, FMO3, FNIP2, FOSB, FOSL1, FSTL3, FXYD1, GADD45A, GADD45B, GADD45G, GAS6, GATA6, GEM, GGT5, GLIPR1, GLUL, GPC3, GPNMB, GPRC5A, GPX2, GSN, GSTM5, HAS1, HCLS1, HSD11B1, HSPB1, HSPB6, HSPB7, HSPB8, IGFBP4, IGFBP6, INMT, INSIG1, IQGAP2, ITGBL1, ITM2A, JADE1, JUN, JUND, KDM6B, KLF10, KLF4, KLF5, KLF6, LAMA2, LGALS3, LMCD1, LMO3, LONRF1, LRRCC1, LSAMP, LTBP1, LTC4S, LXN, LYRM1, MAFF, MALL, MAMDC2, MATN2, MCL1, MEDAG, MEST, MFAP4, MGP, MGST1, MIDEAS, MLF1, MMP19, MMP23B, MOXD1, MRGPRF, MSANTD3, MSX1, MT1E, MT1G, MT1M, MT1X, MT2A, MUC13, NAB2, NABP1, NDRG1, NEDD9, NEGR1, NEXN, NFATC1, NFATC2, NFIX, NFKBIA, NOL4L, NPDC1, NR2F1, NR4A1, OAF, OGN, OLFML3, OMD, OSR1, PCCA, PCDH9, PCSK1N, PDGFRA, PDLIM4, PER2, PGAP4, PHGR1, PHYHD1, PHYHIP, PIM1, PIM3, PLA2G4C, PLBD1, PLIN2, PLK3, PLPBP, PLPP1, PLPP2, PLSCR4, PLTP, PLXDC2, PODN, PRAP1, PRELP, PRKAG2, PRPS2, PTGDS, PTGIS, PTPN1, RAI2, RAMP1, RARRES1, RBM15, RBP1, REG4, RFX2, RGCC, RNASE4, RND3, RRP1, S100A13, SAMD4A, SCG5, SCN1B, SCN7A, SCRG1, SELENOP, SERPINE1, SERPINE2, SERPINF1, SERTAD3, SFRP4, SGK1, SKIL, SLC19A2, SLC1A5, SLC25A51, SLC29A1, SLC49A3, SLIT2, SOD2, SQSTM1, SRF, SRPX, SSPN, STK38L, TBCD, TCEA3, TCEAL1, TCEAL4, TCEAL7, TCF21, TCTN1, TFF2, TFF3, TFPI2, TGM2, THBS1, TIMP3, TJP2, TLCD3A, TMEM100, TMEM119, TMEM176A, TMEM176B, TMEM45B, TMT1A, TMX4, TNFRSF12A, TNFSF13B, TNXB, TRIB1, TRIM47, TSHZ2, TSPAN8, TUBB6, UAP1, UBC, UCHL1, UGP2, USP53, VASN, VGLL3, WEE1, WNT2B, ZFAND5, ZFP36, ZFP36L2, ZNF704
Column: mmc10.xlsx-Sheet1-Supplementary_Table_S10_List_of_module_genes_Related_to_Figure_6

Genes (335): ABCA6, ABCC9, ABCF2, ADA, ADAM22, ADAMTS1, ADAMTS14, ADAMTS4, ADAMTS9, ADAP2, ADCY3, ADCY4, ADGRE2, ADGRF5, ADGRL2, ADIRF, ADISSP, AFAP1L2, AGO2, AJUBA, AKNA, ALG9, ANGPT1, ANGPT2, ANGPTL4, ANKHD1, AOC3, APOC1, APOLD1, ARHGAP15, ARHGAP29, ARHGAP42, ARHGAP6, ARHGDIB, ARHGEF7, ARMC9, ARSK, ATP1B2, ATP1B3, BATF, BATF3, BCAS3, BIRC6, CA2, CABP1, CAMK2N1, CASP9, CAV1, CAVIN2, CCDC102B, CCDC3, CD248, CD36, CD4, CDH6, CENPQ, CH25H, CHD7, CHN1, CHST2, CISH, CLMN, COBLL1, COL18A1, COL4A1, COL4A2, COL5A3, COL9A1, COX4I2, COXFA4L2, CPE, CPM, CRIP1, CRMP1, CSPG4, CSRP2, CTSC, CYGB, DBF4, DCLK2, DDX47, DOCK8, EDNRB, EFHD1, EGFL6, EGFLAM, ELK1, ENPEP, ENTPD1, EPAS1, EPB41L1, EPHX1, EPS8L1, ESAM, FABP4, FABP5, FADS3, FAM110B, FAM117A, FAM13C, FAM162B, FAM43A, FCGR2A, FGD4, FHL5, FILIP1, FJX1, FMO1, FOXF1, FOXS1, FRMD3, FRMD4A, FRY, G0S2, GBP2, GBP4, GJA4, GJC1, GMFG, GPAT2, GPM6B, GPR20, GPR4, GPRIN3, GRK5, GUCY1A2, GUCY1B1, H2BC12, HAND2, HAPLN3, HAT1, HAUS7, HELLS, HEMK2, HERC1, HES4, HEY2, HEYL, HIGD1B, HIP1, HRC, HSDL2, HSPA2, HTR1F, HYCC1, ICOSLG, ID4, IFIT2, IFIT3, IGFBP2, IGFBP7, IL6, IMMP2L, IMPA2, ISG20, ISYNA1, ITGA1, ITGA7, JAG1, JUNB, KALRN, KCNE4, KCNJ8, KCNK6, KIAA0040, KITLG, KLHL13, KLHL23, KMT2D, LAMA5, LAPTM4B, LDLRAD3, LGI4, LINGO1, LPL, LRRC75A, LSP1, LTO1, LURAP1L, LYPD1, LZTS1, MAP1B, MAP3K7CL, MARCKSL1, MCAM, MEF2C, MGLL, MOB3B, MOCS1, MPZ, MS4A6A, MT1A, MTHFD1, MTHFD2, MTO1, MTOR, MYH11, MYLIP, NAIP, NCK2, NCOA7, NES, NEURL1B, NFASC, NGFR, NIBAN1, NOP16, NOTCH3, NR2F2, NR4A3, NRARP, NRIP2, NSUN4, NTN4, NUDT4, OAZ2, OFD1, OLFML2A, OLFML2B, OR51E1, P3H2, PACSIN2, PAG1, PALM2AKAP2, PAMR1, PARM1, PCDH18, PDE1A, PDE8B, PDGFA, PDLIM1, PDZD8, PEX10, PGF, PGM5, PHF19, PHLDA1, PHLDB3, PI15, PIGN, PKP3, PLA2G5, PLAC9, PLCE1, PLEKHA4, PLXDC1, PMEPA1, POLR2A, PPARG, PPEF1, PPP1R12B, PPP1R14A, PRF1, PROCR, PRR16, PRXL2A, PTGER1, PTGIR, PTP4A3, PTPRCAP, PTPRE, QPRT, RAP2A, RAPGEF2, RAPGEF5, RASD2, RASGRP2, RASL11B, RASL12, RCAN2, RDH5, RFTN1, RGL3, RGS5, RHOQ, RNF152, RTN4RL2, S1PR3, SCIN, SCML1, SEC23B, SEMA5A, SEMA5B, SERPINI1, SH2B1, SLC12A2, SLC2A3, SLC38A11, SLC7A2, SLIT3, SMOC2, SNAI1, SNCG, SNX31, SOCS3, SPRY1, SPRY2, SPRY4, SSTR2, STEAP4, SUSD2, SYNM, SYNPO2, TACC1, TBC1D22A, TBX2, TESC, TFPI, THBD, THBS4, TIMP1, TINAGL1, TIPARP, TIPE3, TLE1, TMC4, TMEM108, TMEM273, TMTC1, TNFRSF21, TNFSF15, TOB1, TPPP3, TRIM56, TSPAN14, TTYH1, TUSC1, VPS13D, WDR3, YJU2B, ZG16B, ZMIZ1, ZNF331, ZNF423, ZW10
Column: mmc10.xlsx-Sheet1-Unnamed_1

Genes (930): ABCA1, ABCB10, ABCC1, ABCC10, ACAA2, ACAP1, ACAP2, ACBD3, ACSL4, ADAM12, ADAMTS2, ADAMTS6, ADAMTSL3, ADAP1, ADCY7, ADGRA3, ADIPOR2, ADK, ADM, ADRA2A, AEBP1, AGTR1, AGTRAP, AHNAK2, AIF1, AKR1C1, AKR1C3, AKT2, ALMS1, AMIGO2, AMMECR1L, AMOTL2, ANAPC2, ANGPTL2, ANKH, ANKRD17, ANKRD28, ANKRD36C, ANKRD54, ANKRD6, ANTXR1, ANTXR2, ANXA2, AP4B1, AP5B1, APCDD1, APEX2, APOL2, ARF4, ARHGEF10, ARID3A, ARL4A, ARL4C, ARMH4, ARNT2, ARPC1B, ARRDC2, ARSA, ARSB, ARSG, ASAP3, ASPA, ATP1B1, ATP6V1A, ATP9A, AUTS2, AVPI1, B4GALT1, B4GALT4, BASP1, BBC3, BCAM, BCAR1, BCAT1, BCL7A, BEX4, BHLHE41, BICC1, BIN3, BIRC3, BKGD, BMP4, BNC2, BNIP3, BPGM, BRCC3, BRD3OS, BRI3, BTD, BTG2, BTN3A2, C11orf96, C12orf75, C14orf132, C19orf33, C1QTNF3, C1orf198, C1orf56, C21orf91, C5orf46, CA12, CADM1, CADPS, CALB2, CALU, CAP2, CAPN8, CAPRIN2, CARHSP1, CASD1, CASK, CASTOR1, CCDC102A, CCDC117, CCDC146, CCDC159, CCDC34, CCDC74A, CCDC88B, CCL11, CCL26, CCN4, CD14, CD27, CD55, CD68, CD99, CDC42EP3, CDC42EP4, CDCP1, CDH11, CDH2, CDIP1, CDIPT, CDK14, CDK5RAP2, CDK6, CDK7, CDKAL1, CDKN1C, CDKN2A, CEBPD, CELF2, CEMIP, CERCAM, CERS4, CES1, CHKB, CHPF, CHST15, CILP, CILP2, CKAP4, CKLF, CLEC2B, CLIC3, CLIP1, CLPX, CLSTN2, CMBL, CMIP, CMKLR2, CMPK2, CMTM3, CNGA1, CNN2, CNOT4, CNTN1, COASY, COG6, COL10A1, COL11A1, COL12A1, COL14A1, COL15A1, COL16A1, COL1A1, COL1A2, COL3A1, COL5A1, COL5A2, COL6A1, COL6A2, COL6A3, COL7A1, COL8A1, COL8A2, COLEC11, COLEC12, COMP, CORIN, CORO1A, COTL1, COXFA4, CPXM1, CRB3, CREB3L1, CREB3L2, CRISPLD1, CRISPLD2, CROCC, CSGALNACT1, CSMD2, CSRNP1, CST1, CST7, CSTA, CTHRC1, CTNNB1, CTSK, CUL1, CUL4B, CWF19L1, CXCL14, DACT3, DAP, DBN1, DBP, DCBLD1, DCLK1, DCN, DCP2, DDB2, DDIT4, DENND11, DEPP1, DERA, DERL3, DGCR6, DGKA, DGKZ, DIO2, DIPK1A, DNAAF4, DNAAF5, DNAAF9, DNM2, DOK5, DOT1L, DPP4, DPYSL3, DSEL, DSG2, DSP, DTX3L, DUSP10, EDIL3, EEIG1, EEIG2, EFNB2, EGLN3, EGR1, ELL, ELL2, EMB, EMD, EMILIN1, ENC1, ENPP1, EPHB3, EPYC, ERAP1, ERAP2, ERBB3, ETV1, EVA1A, EVI2A, EXOSC6, F13A1, FAM114A1, FAM114A2, FAM171A1, FAM174B, FAM20C, FAM89B, FAP, FASN, FASTKD1, FBLN2, FBN1, FBXL13, FBXL17, FBXL2, FBXO32, FBXO33, FCMR, FDXR, FES, FGF1, FGF7, FGFR1, FHOD3, FIBIN, FKBP11, FKBP9, FLNB, FMO2, FN1, FNDC1, FOS, FOSL2, FOXQ1, FRMD6, FRZB, FSCN1, FST, FTH1, FTL, FUT8, FZD1, FZD7, GABPB2, GALK2, GALNT1, GALNT15, GALNT5, GARRE1, GAS1, GASK1B, GBGT1, GBP1, GCAT, GCLM, GCN1, GDF15, GFUS, GGA2, GIMAP7, GJA1, GJB2, GLI1, GLIS3, GLS, GLT8D2, GNPDA1, GNPTAB, GOLGA2, GOLM1, GOPC, GPBAR1, GPC6, GPD2, GPR162, GPR68, GPX3, GPX8, GREM1, GRP, GSDME, GULP1, GXYLT2, HACD3, HACD4, HBA2, HBEGF, HBP1, HCFC1R1, HCFC2, HERC5, HES1, HHIP, HID1, HILPDA, HINFP, HIVEP2, HLA-B, HLX, HMGB3, HMGCR, HMGXB3, HOPX, HOXA3, HOXA5, HOXB3, HOXB4, HOXB5, HPCAL1, HRH2, HSD17B14, HSD17B6, HSD17B7, HSPA1A, HSPA1B, HSPH1, HTRA1, HTRA3, ICAM1, ICE1, ID1, ID2, IDH1, IER2, IFI27, IFI35, IFI44L, IFI6, IFIT1, IFRD1, IFT172, IGF1R, IGF2, IGFBP3, IGFBP5, IGFL2, IKZF5, IL15, IL17RA, IL32, IL6R, IL7R, INHBA, INSIG2, INTS4, IQCB1, IRAK3, IRS1, ISG15, ISLR, ISM1, ITGA10, ITGA11, ITGA5, ITGB2, ITGB5, ITPRIP, ITPRIPL2, ITSN2, JADE2, JAM2, KCND2, KCNK1, KCNK17, KCNMB1, KCNN4, KCTD15, KCTD18, KDELR3, KDM4A, KHNYN, KIAA1217, KIAA1328, KIF13B, KIF1B, KIF26B, KLF2, KLF3, LAGE3, LAMB3, LAMC3, LAMP5, LGALS1, LGALS9, LIMA1, LIMS2, LIPH, LMAN1, LOX, LOXL1, LRIF1, LRIG1, LRP1, LRP3, LRRC14, LRRC15, LRRC17, LRSAM1, LTBP2, LUM, LY6D, LY6E, LY6K, LYZ, MACF1, MACROD2, MACROH2A2, MAD1L1, MAFB, MAK16, MANBAL, MANSC1, MARCKS, MARK2, MAST4, MATN3, MCC, MDK, MEGF6, MEGF9, MEIS1, METTL18, METTL22, MFAP2, MFAP3, MFAP5, MICAL2, MID1, MINDY2, MIS18A, MITF, MLPH, MMD, MME, MMGT1, MMP1, MMP11, MMP14, MMP2, MOCS2, MPHOSPH9, MRC2, MRPL49, MRPS6, MSI2, MSL2, MSMO1, MSX2, MTMR11, MTMR4, MTSS1, MUC5B, MUTYH, MX1, MX2, MXRA5, MXRA8, MYC, MYH10, MYNN, NALF1, NAMPT, NARF, NBL1, NBPF1, NDEL1, NET1, NEURL2, NFAT5, NFE2L3, NFIA, NFKBIZ, NFYB, NINJ2, NINL, NIPSNAP3B, NKD2, NKG7, NMB, NNMT, NOP9, NOTCH2, NPM3, NRBP1, NRP2, NT5E, NTM, NTRK2, NUAK1, NUDT12, NUDT14, NUPR1, OAS1, OAS2, OAS3, OASL, ODAD3, ODF2L, OLFM4, OPN3, ORAI3, OSBP, OSR2, OTULINL, P3H1, P4HA1, P4HA2, P4HA3, PAFAH1B3, PALLD, PAPPA, PAPSS1, PARN, PATZ1, PCDH17, PCDH7, PCDHB10, PCNX4, PCSK5, PDE7A, PDE7B, PDGFC, PDGFD, PDGFRL, PDK4, PDLIM2, PDLIM3, PDPN, PEMT, PERP, PEX26, PFN2, PGC, PHLDA3, PHTF1, PI4KB, PIEZO2, PIK3R1, PINLYP, PLAAT4, PLAT, PLAU, PLAUR, PLBD2, PLCG1, PLEKHA5, PLK2, PLOD2, PLP2, PLPP4, PLPP5, PMAIP1, PMM1, PMP22, PODNL1, PODXL, POLD3, POLR1A, POLR1G, POLR2M, POLR3E, POLR3H, POSTN, PPFIBP1, PPIC, PPM1M, PPP1R14B, PPP1R15B, PPP2R3A, PRAF2, PRDM1, PRIM2, PRKCE, PRMT7, PRPF39, PRR5, PRRX1, PRSS23, PSCA, PTAR1, PTCH1, PTGER2, PTGES, PTGFRN, PTHLH, PTK7, PTPN23, PTPRC, PTPRN, PTTG1IP, PWP2, PXDN, PXK, PXN, PYCR1, QDPR, QPCT, RAB20, RAB25, RAB31, RAB38, RAB3B, RAB40C, RABL3, RAI14, RARRES2, RASA3, RASD1, RASGEF1B, RASGRF2, RASSF8, RBM43, RBP4, RCAN1, RCBTB1, RCN1, RCN3, RDH10, RERGL, RESF1, RGS16, RGS2, RGS3, RGS4, RHEX, RHOB, RHOF, RHOH, RIGI, RIN1, RIN2, RNF144A, RNF217, RNF41, RNPEPL1, RP9, RPP25, RRN3, RSAD2, RSPO3, RUFY1, RUNX2, RUSC2, RWDD2A, S100A10, S100A16, S100A6, SAC3D1, SAMD1, SARM1, SAT1, SCAPER, SCARF2, SCFD2, SCG2, SCMH1, SCN3A, SCNN1A, SCT, SCUBE2, SCYL3, SDC1, SEC11C, SEC16A, SEMA3C, SERINC2, SERPINB1, SERPINH1, SERTAD4, SESN3, SFRP2, SGCA, SGCD, SGIP1, SGMS2, SH3PXD2B, SHISA2, SHROOM3, SIK3, SIPA1L1, SIPA1L2, SIPA1L3, SLC12A8, SLC16A3, SLC1A3, SLC1A4, SLC20A1, SLC25A14, SLC26A2, SLC2A1, SLC2A4RG, SLC38A5, SLC40A1, SLC44A1, SLC46A3, SLC4A1AP, SLC6A6, SLCO3A1, SMAD4, SMAD7, SMCO4, SMIM29, SMS, SMYD3, SNAI2, SNED1, SOCS1, SOD3, SORBS1, SORBS2, SORT1, SOX11, SOX13, SOX4, SPARC, SPARCL1, SPATS2L, SPHK1, SPINK4, SPOCK1, SPON2, SPRED1, SPRTN, SPTLC1, SQOR, SRPX2, SSC5D, SSR3, ST3GAL4, ST3GAL5, ST8SIA4, STAB1, STAT1, STAT2, STC1, STEAP1, STEAP2, STK17A, STK17B, STK36, STMN1, STMN2, STON1, STX3, STXBP6, SUCO, SUGCT, SULF1, SULF2, SVIL, SYNDIG1, SYNPO, SZT2, TAFA5, TASOR, TBC1D2B, TBP, TBX3, TCEAL3, TDRD3, TET1, TEX2, TGDS, TGFB3, TGIF1, THBS2, THUMPD2, TIFA, TIGD6, TIMP2, TLE3, TM4SF1, TMED1, TMEM128, TMEM131L, TMEM132A, TMEM150C, TMEM158, TMEM184C, TMEM192, TMEM200A, TMEM204, TMEM254, TMEM45A, TMEM87B, TMF1, TMSB10, TNFAIP6, TNFSF10, TNFSF4, TNIP2, TOR1AIP2, TPMT, TPST1, TPST2, TRAF2, TRAM2, TREM1, TRIM22, TRIM59, TRIP11, TSC22D1, TSC22D3, TSPAN4, TST, TTC39C, TTLL3, TUT1, TUT4, TWF1, TWIST1, TXNL4B, TYMP, TYW5, UBALD2, UBE2Q1, UBN1, UBR1, UBTD1, ULK2, UNC5B, UPP1, VAPB, VCAM1, VCAN, VEGFB, VEGFC, VGLL4, VPS39, VSNL1, VWA1, VWA5A, WDFY1, WDR81, WIPF1, WIPI1, WNT2, WNT5A, WNT5B, WSB2, WTAP, XPR1, XXYLT1, YBEY, YIPF1, ZFHX4, ZMAT3, ZNF138, ZNF140, ZNF267, ZNF281, ZNF337, ZNF407, ZNF469, ZNF503, ZNF528, ZNF532, ZNF609, ZNF626, ZNF783, ZNRF1, ZSWIM9
Column: mmc10.xlsx-Sheet1-Unnamed_2

Genes (235): A2M, ACTA2, ADAMTS1, ADAMTS4, ADAMTS9, ADAP2, ADCY3, ADCY4, ADGRF5, ADISSP, ANGPT2, ANP32B, APOE, ARHGAP29, ARHGDIB, ARID5A, ARPC1A, ARPC2, ARPC5, ASAH1, ATP1B2, ATP2B1, ATP5F1A, ATP5F1B, ATP5PB, B2M, BAZ1A, BCL3, C11orf96, C1QBP, CALD1, CAV1, CAVIN2, CCDC102B, CCL19, CCL2, CCL21, CCT3, CCT5, CD36, CD37, CD44, CD52, CD59, CD79A, CD79B, CEBPD, CHN1, CNN3, COL14A1, COL4A1, COL4A2, COL5A3, CORO1A, COX4I2, COXFA4L2, CRISPLD2, CSNK1E, CSRP2, DDX21, DDX5, DLC1, EBF1, ECE1, EGFL6, EHD2, EID1, EIF1AY, EIF3A, EIF4A1, ENPEP, EPAS1, EPHX1, EPS8, ESAM, FABP4, FAM13C, FAM162B, FBLIM1, FCER1G, FILIP1L, FOXF1, FRMD4A, FRZB, GABARAP, GBP1, GBP2, GJA4, GPR4, GRK5, GSTT1, GTF2A2, GUCY1A1, GUCY1B1, H2AZ1, H3-3B, HBB, HIF1A, HLA-A, HLA-C, HLA-DPA1, HLA-DPB1, HLA-DRA, HNRNPA1, HNRNPD, HRH2, HSPA2, ID3, ID4, IFI16, IGFBP7, IGLL5, ING1, IRAG1, ISYNA1, ITGA1, ITGA7, JAG1, JUNB, KCNJ8, KCNK17, KIAA0040, LAP3, LBH, LDHB, LHFPL6, LIMD2, LITAF, LMNA, LRRC32, LTB, LYSMD2, LZTS1, MAP1B, MAP3K7CL, MAP7D3, MCAM, MEF2C, MGLL, MRGPRF, MRPL32, MT-ND1, MYLK, NCOR1, NDUFAB1, NEURL1B, NOTCH3, NR2F2, NRARP, NUCLEOLIN, OAZ2, PDE1A, PDE3A, PDE5A, PDGFRB, PDHB, PDLIM1, PHLDA1, PPP1R12A, PPP1R12B, PROCR, PRR16, PSMA5, PSMB1, PSMB5, PSMC2, PSMD7, PTGER3, PTGIR, PTK2, PTMA, PTP4A3, PTPRCAP, RAB13, RAN, RBMS1, REG3A, REM1, RGS5, RHOQ, RNF145, RPL17, RPS4Y1, RPSA2, RRAGA, S100A8, S100A9, SDHC, SERPINI1, SLC25A3, SLC25A5, SLC25A6, SLC2A3, SLC38A11, SLC7A2, SLCO3A1, SMIM12, SMOC2, SOCS3, SP100, SPARCL1, SRGN, SRSF9, SSB, STAT3, STEAP4, STOM, STOML2, SYNPO2, TBX2, TDO2, TFPI, THBS1, TINAGL1, TMEM165, TMEM74B, TNFRSF1A, TNFRSF21, TPPP3, TRPC6, TUFM, U2AF1, UBA2, UGCG, UQCRFS1, VASP, VCAM1, VIM, WDR74, XRCC5, XRCC6, XRN2, YBX3, YWHAB, ZEB2
Column: mmc6.xlsx-Sheet1-Supplementary_Table_S6_List_of_cluster4_marker_genes_Related_to_Figure_3

Paper: PMC8047497 (part 1 of 3)
